Paper: PMC7545469
Source: Rummagene, which extracts columns of genes from supplementary tables. Genes are given as human symbols even where the study used another organism, and not in the table's order.

Column: ECAM2020-7184502.nxml--Genes
Caption: 2−ΔΔCt method was used to calculate the fold change compared to the control group. **Table 1**  qRT-PCR primers sequences for related genesALPCOL-IOTCOsterixRUNX2BMP2OPNOPGRANKLβ-cateninGAPDH
Genes (7): BMP2, GAPDH, SPP1, RUNX2, TNFRSF11B, TNFSF11, OTC
